Paper: PMC5312344
Source: Rummagene, which extracts columns of genes from supplementary tables. Genes are given as human symbols even where the study used another organism, and not in the table's order.

Column: oncotarget-07-59727-s002.xlsx-Fold_Change-Gene
Caption: genes that were induced by HSF1 silencing in the absence or presence of bortezomib (**Supplementary Table 1**)
Genes (89): ACTB ATF6 B2M BAG1 BAG2 BAG3 BAG4 BAG5 CCS CCT2 CCT3 CCT4 CCT5 CCT6A CCT6B CCT7 COQ8A CRYAA CRYAB DNAJA1 DNAJA2 DNAJA3 DNAJA4 DNAJB1 DNAJB11 DNAJB12 DNAJB13 DNAJB14 DNAJB2 DNAJB5 DNAJB6 DNAJB7 DNAJB8 DNAJB9 DNAJC1 DNAJC10 DNAJC11 DNAJC12 DNAJC13 DNAJC14 DNAJC15 DNAJC16 DNAJC17 DNAJC18 DNAJC19 DNAJC21 DNAJC3 DNAJC4 DNAJC5 DNAJC5B DNAJC5G DNAJC6 DNAJC7 DNAJC8 DNAJC9 GAPDH HPRT1 HSF1 HSF2 HSF4 HSP90AA1 HSP90AB1 HSP90B1 HSPA14 HSPA1A HSPA1B HSPA1L HSPA2 HSPA4 HSPA4L HSPA5 HSPA8 HSPA9 HSPB1 HSPB2 HSPB3 HSPB6 HSPB7 HSPB8 HSPD1 HSPE1 HSPH1 PFDN1 PFDN2 RPL13A SERPINH1 SIL1 TCP1 TOR1A
